Gene lists read by software from the paper's tables and supplementary files (Rummagene). Names were converted to human gene symbols, whatever the organism studied; row order is not kept.

Genes (5): APOBEC3H, APOBEC2, AICDA, APOBEC1, APOBEC3G
Column: 41576_2022_Article_459.nxml--Protein
Caption: co-crystal structures of A3A bound to a six-nucleotide single-stranded DNA (ssDNA) substrate (PDB:5SWW) (Table **2**)  Available crystal structures of AID/APOBECsAPOBEC2A3AA3HAIDA3GAPOBEC1

Paper: PMC8900473
